Paper: PMC11013184
Gene lists read by software from the paper's tables and supplementary files (Rummagene). Names were converted to human gene symbols, whatever the organism studied; row order is not kept.

Column: molecules-29-01508.nxml-Table_1-GENE
Genes (8): PCNA, E2F1, CDC45, CDC7, PLK1, CDC25A, CDK4, MCM2
